Paper: PMC2206249
Source: Rummagene, which extracts columns of genes from supplementary tables. Genes are given as human symbols even where the study used another organism, and not in the table's order.

Column: 251_2007_Article_262.nxml--Gene
Caption: HLA-DQB2. The variation status of genes of the PGF haplotype is shown in Table **9**  Variation status of the main coding variant of each gene in the PGF haplotype annotationBAT2BAT3BAT4C4AC4BC6orf10C6orf100C6orf15C6orf205C6orf25C6orf47CCHCR1CDSNCOL11A2DHX16HLA-AHLA-BHLA-CHLA-DMBHLA-DPB1HLA-DPB2HLA-DQA1HLA-DQA2HLA-DQB1HLA-DRB1HLA-EHLA-FHLA-GHSPA1LIER3KIAA1949LTALY6G5BMDC1MICAMICBNFKBIL1NOTCH4OR10C1OR12D2OR12D3OR5U1OR5V1PPT2PSORS1C1PSORS1C2RNF39TAP1TAPBPTCF19TNXBTRIM31TRIM40UBDVARSVARSL
Genes (5): C4A, C4B, HLA-DQA1, HLA-DRB1, TRIM31

Column: 251_2007_Article_262.nxml--Invariable
Genes (40): ABCF1, AGPAT1, AIF1, APOM, ATAT1, ATP6V1G2, B3GALT4, CLIC1, CSNK2B, CUTA, CYP21A2, DDAH2, FLOT1, HLA-DPA1, HLA-DRB5, HSD17B8, LSM2, LST1, LTB, LY6G5C, MAS1L, MRPS18B, NCR3, NELFE, NEU1, NRM, OR2B3, OR2H1, OR2W1, PFDN6, PPP1R10, PRRT1, RGL2, RPS18, SAPCD1, SLC39A7, TNF, TUBB, WHR1, ZFP57

Column: 251_2007_Article_262.nxml--Synonymous_variation_only
Genes (28): ABHD16A, ATF6B, C2, DAXX, DDR1, GNL1, GPSM3, GTF2H4, HLA-DOA, HSPA1B, LY6G6C, MSH5, PBX2, POLR1H, POU5F1, PPP1R11, PRR3, RING1, RNF5, RXRB, SYNGAP1, TRIM10, TRIM26, TRIM27, TRIM39, VPS52, ZBTB12, ZBTB9

Column: 251_2007_Article_262.nxml--Non-synonymous_variation
Genes (36): AGER, BRD2, BTNL2, CFB, DXO, EGFL8, EHMT2, FKBPL, GABBR1, HLA-DMA, HLA-DOB, HLA-DQB2, HLA-DRA, HSPA1A, LY6G6D, LY6G6F, MCCD1, MOG, MUCL3, OR11A1, OR2H2, OR2J1, OR2J2, OR2J3, PHF1, PSMB9, RPP21, SFTA2, SKIC2, SLC44A4, TAP2, TRIM15, VWA7, WDR46, ZBTB22, ZNF311

Column: 251_2007_Article_262.nxml--Unnamed_3
Genes (54): BAG6, C4A, C4B, C6orf15, C6orf47, CCHCR1, CDSN, COL11A2, DHX16, GPANK1, HLA-A, HLA-B, HLA-C, HLA-DMB, HLA-DPB1, HLA-DQA1, HLA-DQA2, HLA-DQB1, HLA-DRB1, HLA-E, HLA-F, HLA-G, HSPA1L, IER3, LTA, LY6G5B, MDC1, MICA, MICB, MPIG6B, MUC21, NFKBIL1, NOTCH4, OR10C1, OR12D2, OR12D3, OR14J1, OR5V1, PPP1R18, PPT2, PRRC2A, PSORS1C1, PSORS1C2, RNF39, TAP1, TAPBP, TCF19, TNXB, TRIM31, TRIM40, TSBP1, UBD, VARS1, VARS2
